Paper: PMC10709876
Source: Rummagene, which extracts columns of genes from supplementary tables. Genes are given as human symbols even where the study used another organism, and not in the table's order.

Column: 40170_2023_Article_328.nxml--gene
Caption: Taken together, these analyses using HIF-**1**  Regulation of fatty acid metabolism-related gene expression in hepatocellular carcinoma (HCC) cells under hypoxic conditionsmRNA expression in HypoxiaACSL1CPT1AACADMACADLCD36AGPATDGAT
Genes (6): DGAT1, ACSL1, CD36, ACADM, CPT1A, ACADL
